Paper: PMC8546983 (part 3 of 4)
Gene lists read by software from the paper's tables and supplementary files (Rummagene). Names were converted to human gene symbols, whatever the organism studied; row order is not kept.

Column: msystems.00820-20-sd001.xls-CD8_OA-Genes
Genes (1576): VDAC2, CXCR4, SIGIRR, SAMD9, BCL2L2-PABPN1, MSRB3, KIF21B, HPS5, GCK, NCR1, SYNCRIP, CYTIP, MT-ND5, NONO, MARF1, FAM168B, HDLBP, SGPP1, COX8A, ARHGDIA, USP42, RALGAPA1, AGPS, S100A4, CYB561A3, ADGRG1, ZBTB18, MT-ND4, DIPK1A, ACO2, RHOA, PRUNE2, MYH9, FGD2, CENPC, FGL2, GYPC, WDR1, SEC11C, COPS6, DPH2, THUMPD3, TRERF1, ADA2, FYB1, HYAL2, BAZ2A, SLC38A4, SH3KBP1, WHRN, DPP4, ARPC1B, TRPV2, CDCA7, RNF157, RXFP2, PHF8, INTS4, LYST, C12orf57, PNPLA7, RBM4B, SRRM2, NUP98, QTGAL, MCM4, NLRP1, USF3, RSRC2, INPP5B, EIF4A1, SORL1, DOK1, HNRNPLL, FCRL3, KIF1A, RSRP1, RHOB, ITGA6, SLC35A3, ATP8B2, CLK4, CNN2, WDFY3, MGAT4B, BCL11B, IDH1, ANTXR2, ATN1, SFPQ, CST7, DIS3, EP300, ZBTB9, MYO1F, FCHSD1, SLC2A3, ELMO2, CLCN6, SUSD3, RASGEF1B, BIRC3, PLEKHA2, TRANK1, GGPS1, RPL18A, MIDN, CTNNBL1, DOCK10, MX1, CIRBP, RASSF2, PSMD13, KIFC2, ZNF646, ADGRE5, ZBTB22, ATF3, UBA7, SLC12A2, IFI35, DAZAP2, LATS1, CD6, TES, GPSM1, DEGS1, ST6GALNAC2, XAF1, TLE5, CSF1, ORAI1, TET3, CLIC1, INF2, TNFRSF1B, ZBTB2, STT3A, NEBL, VAV3, SGCB, CD247, ACKR3, LRRC8C, MGRN1, CD69, RPSA, SNAPC3, ASXL1, SERINC5, RAF1, RIGI, ESCO1, CORO1A, AHNAK, PHF12, MFAP1, MON2, S1PR4, CHD3, NFATC3, PTPRB, SLA, GATAD2A, NABP1, SMARCE1, GCSAML, ZC3H7A, ARHGAP35, PSMB10, MAP7D1, MAPRE2, OGT, ALDH6A1, FLNA, TASL, CD44, FIBP, TMBIM1, PPP1R21, TIMP1, TSC22D3, STK17A, JUN, RETREG2, SUB1, ZMAT3, SF3B1, LCP1, TBC1D30, SERF2, LRRC41, TAGLN2, MSL2, RTP4, TCAIM, ATP5F1A, LMO7, BEND7, NIBAN3, DNAH7, PKN1, ATP5MC2, F2R, NPTN, RBM14, ASH1L, SPSB3, LPCAT3, SLC37A2, RP9, FRY, DNAJC8, LAPTM5, CTSH, SNRK, FOXN2, CACNA1I, VPS13C, STK24, KLF11, FTSJ3, MT-CYB, FANCB, GALNT7, RBCK1, SF3B2, WAS, PCNA, HCST, PSMA7, NFE2L3, BBS10, TLE3, THYN1, BTN2A2, SETD2, ZBTB4, TAF10, SLC7A5, DHX9, MS4A1, ADSL, PECAM1, MID2, RAVER2, PIGM, MTMR14, GMIP, TUBGCP2, TBC1D2B, AP2B1, CPD, UTP4, AASDH, ZBTB20, ARGLU1, FLOT1, RBMS1, HIVEP1, CMTR2, USP7, ZGPAT, PINK1, FNBP1, MT-ND4L, RPS5, MISO1, CDC25B, VPS13B, CHRND, WASHC4, ADAMTSL4, ACSL4, PLBD2, AMBRA1, ACTG1, VPS52, BCL2A1, MOB3A, CREB3L1, ST3GAL4, SDF2, PPP6R1, TCTN1, MGA, SLC25A29, PKMYT1, NR4A1, HSDL2, YTHDF1, MTR, ZMYM6, RPL18, RPS6KA1, RBM15, RPS11, DNM2, VIM, PRRC2C, ACTN1, DYNLT1, SDF2L1, ZC3H12A, KCNAB2, ZBTB7B, GABBR2, NHLRC2, SYVN1, BTF3L4, APC, CUL4A, WAC, ITPRIPL2, ADAM9, HSP90B1, ELOB, TMEM176B, SOD1, MT-ATP6, PIK3CD, SRI, DGKD, SCAMP4, INTS7, RPS3, CDC37, LIMD2, EWSR1, TSPAN17, OTUD5, MAZ, BRD4, CTSW, ANKRD12, JAG1, CALM1, CD3G, NOP53, RABIF, SGK1, SENP6, AFG3L2, POU2AF1, ENDOV, TIGD2, ANXA1, CD81, EPM2AIP1, ERBIN, PBXIP1, GTF3C1, TSPAN13, TUBGCP6, VCAN, LEF1, ABI3, IFIT2, PIM1, MT-ND6, GGCX, KLF10, MRTFA, LIG4, FANCM, MAP3K2, KDM5A, DLG5, S100A10, DCAF15, KANSL1, MBNL3, HK3, JMY, TRAF3IP3, NFKBIA, LLGL2, TMEM63A, PACSIN2, GDI1, PREX1, HDAC7, WDR91, PKN3, NUP107, ISG20, TFAM, TSTD2, RGS14, TSSC4, PARP10, ESYT1, SPAG7, GRB2, PTK2B, TEX2, KIAA1328, INTS13, TRA2A, RBM26, CCDC186, SLC5A3, STK17B, ATXN2L, YWHAQ, EIF4B, B4GALT1, DPP9, MAPK3, KDELR3, PRAM1, JAKMIP1, RARA, IRF7, METTL21A, UBN1, MYCBP2, UBXN1, TXNRD1, WDFY4, RCBTB2, NCR3, PRDM1, TKT, DICER1, PAPOLG, PXN, BDP1, UCK1, RSAD2, DPH6, PYGB, TMEM109, IL2RB, ADAM19, RGS1, PRF1, BRD7, ATP1B3, CSF2RB, TOP2B, PPP1R10, DDX5, B3GALT2, RUNX3, AZI2, NUCB2, TAF4, HDAC1, SIPA1, VIRMA, LPGAT1, AHDC1, DDX17, AMOT, CYFIP2, SLC37A4, TCF25, AGPAT2, BRWD1, LPIN2, TEF, THG1L, PLAC8, HAUS5, DENND1C, MT-CO1, GRIPAP1, ITGA5, DENND3, BHLHE40, SMG1, CD19, TXN, JOSD1, URB2, TRABD, FAIM, ZNF282, SNX17, ZYX, PPM1B, SLC25A25, NCOA6, SNRPB, CARF, TRAF4, TPRG1L, SYNE2, UBE2G2, TCF7, STON2, GRK4, EPG5, MAP4K2, LCK, PPA1, UBXN6, UCP2, RALGPS2, FCRL1, AKNA, KCNK5, ARF6, POFUT4, DYRK2, FYN, RAP1GAP2, PDIA3, HOMEZ, CMIP, PC, MT-CO3, PSMC1, AFAP1, GRK5, CCR8, LY6E, FNDC3A, MT-ND1, CRIP3, CCDC88C, CAMK2G, VAMP5, RHEX, ITPR3, JAK1, SLC37A3, HSPA5, IRF5, HEMK2, RAI1, SEMA4B, SLC9B2, INTS15, SAMD11, MKNK2, DPYSL2, HERC1, INTS14, ZDHHC13, CRBN, ATP5F1B, MOGS, SLC35E2B, ZBED5, LBR, ADAMTS10, CLGN, KLF6, CNTRL, ATF4, DBI, TOX4, XKRX, ABR, SSR4, HEATR1, PLCL2, MYL6, RARS1, CAPNS1, AKAP13, SUPT16H, ZNF598, CRNKL1, UQCRC1, PHC3, SYTL1, DHX34, AURKA, EXOSC5, LASP1, SESN1, MARK2, DUSP4, LRRFIP1, COL11A1, ABLIM1, EGR1, MAN2C1, FRA10AC1, RIPOR2, EIF1AX, CHD4, ETS1, MTMR3, IRAK1, UBL4A, TUBA4A, RPS21, UBQLN2, FOXS1, NIPBL, LENG8, SPEN, HUWE1, CDKN1B, CD3D, SART1, DENND4A, FBXO33, NOTCH2, RIC1, HNRNPA2B1, PTBP1, SMARCC2, WARS1, NBEAL1, BTBD8, SLC16A3, PDIA6, TPD52, COTL1, CAP1, CSRNP1, VPS13D, ACOT7, ARFRP1, DDB2, OS9, TNS3, ZNF207, RACK1, APAF1, TLR8, EPS15L1, LAP3, SAMD3, DGKA, TRPM2, ZNF106, SSR2, KLF5, QSOX1, STAT5B, CARHSP1, CDH23, CIC, RAPGEF2, PTH1R, IFI44L, GRAMD1B, TDG, ZAP70, SLC43A2, CDT1, ANXA6, HNRNPH1, HM13, KIAA0586, GANAB, CCR6, IKZF3, CYRIB, FCHSD2, KPNA4, CANT1, STAT5A, SYK, PYGM, DCAF5, HNRNPDL, RASGRP3, PDE3B, IQGAP2, FCMR, ITPR1, CMTR1, CDC23, MYO9B, WDR36, HNRNPD, ATG2A, ANKRD11, HSP90AA1, MACF1, EOMES, CD74, SDS, ECE1, ICAM3, ZNF292, LRIF1, EHD1, STIM1, SYTL3, RPL32, RPL22, DHX15, ATRX, RABGAP1L, MLLT6, ITK, BAG3, LIG3, GLRX, MYO18A, MSANTD4, IGSF1, KAT2B, TOPORS, MYH11, SESN3, KMT2C, MTREX, RASAL3, PPP4R1, SARAF, PSTPIP1, ADAR, UBASH3A, CRELD2, ZNF710, TIA1, ETNK1, N4BP2, CD52, EEF1G, GIT1, MFSD12, TLR10, SPRY2, PARM1, MAPKAPK3, DLG1, NR4A2, HLA-DMA, TENT4B, PLSCR3, FNIP2, UHRF2, MMUT, ZKSCAN8, ISG20L2, PRP4K, MPRIP, FEZ1, RWDD2B, MGAT5, NAPSA, NUFIP2, CSNK1G2, FMNL1, AFAP1L1, CFL1, PLEKHG2, DNASE2, OSER1, NFE2L2, EMP3, CCDC88A, ZNF512, WNK1, STAT1, TENM1, PFKP, CERS4, NIPAL3, CREBBP, SREBF1, ESYT2, ARHGEF12, TSHZ1, RPF1, LMO2, PSMB9, STEAP4, ELF4, MAP1LC3A, AP3M1, PIEZO1, BLTP1, CUEDC2, TTC7A, LDLRAP1, IRAG2, PNISR, MIOS, PTP4A1, HBEGF, MT-ND2, YOD1, UBR5, GRK3, HSP90AB1, FAU, NOB1, APLF, USP24, ZNF507, ACTR5, ZBTB1, REC8, FBXL3, STK40, NCK1, RPL10, SUN2, PDLIM7, HNRNPR, CEP170, DUSP5, STX7, GRK2, IL12RB1, DEF6, DUSP2, MARK4, VCPIP1, DDX24, EMC9, CHAC2, CSK, GUK1, NCK2, DAZAP1, CYP51A1, GAPDH, PROX1, ARID1A, MT-ATP8, PLD3, ATP13A2, CALR, BAG5, HNF4A, OCIAD2, HMGN1, EHMT2, SLC38A2, EHD3, TUT4, SUPT5H, STXBP5, DCP2, SHISA2, PDIA4, DCAF7, LRRK2, TNFAIP3, MAPDA, BTG1, NCOA7, SEMA4D, PRKAR1A, TAS1R3, EPHB3, FLOT2, TSC2, ADCY3, MAP3K8, KDM5B, LLGL1, RBM5, MYCBPAP, ARHGDIB, ARPC2, TXLNA, ARHGEF1, GZMM, ARHGAP45, SERPINE2, RBM4, RPS6KA5, TOR1AIP2, BIRC6, CHCHD3, HMGN3, LGALS8, TRAPPC4, PRR7, TNFAIP8, NOL6, ARHGAP39, KTN1, MAP3K7, FAM193A, ALG8, ANXA2, RFXAP, DPP8, CR2, AFAP1L2, NINJ1, MED25, ARPC3, WBP2, SGSH, RESF1, ARAP2, RPS10, DHX58, RPL8, FTH1, RPS27A, CIZ1, TCF4, GLS2, ARRDC3, DNM1, DDX3X, PTPRC, EIF3D, NUP214, TBC1D10B, DENND5B, FCRL5, SH2D1A, CNR2, TGFB1, PCF11, IFIT1, RRBP1, EIF5A, ZFC3H1, TESK1, HPSE, THRAP3, ARF1, RNF114, IL4R, IKZF1, ZNF592, CIITA, TAPBP, PACSIN1, HMCN1, ATM, SLC20A1, HERC2, H2AZ2, GAPVD1, PHF6, GABARAPL2, MRPL52, EIF4G2, ACAP1, DNAJA2, EML4, RHBDF2, CLPTM1L, GALNT6, ARHGAP10, CD79B, SSH2, OSBPL11, LDB1, SLC25A3, IFIT3, DLG4, CALM3, NFATC1, TSC22D4, PWWP3A, CTSK, ZC2HC1B, RABEP1, SUSD6, SEC24D, TRAT1, MAPKBP1, WDR26, KCNMB3, ELOVL5, ARL6IP5, SS18, RPL28, SENP5, SP100, ITGB2, METTL14, XRN2, PIKFYVE, NCOR2, AP4B1, IFI6, IER3, KIAA0040, REPS1, YBX3, UBALD2, ACTN4, IL7R, GGT7, STAG2, HECTD1, TENT4A, TFF2, GATA3, AP5Z1, ARPC5, ZBED6, LRRK1, SYNE1, CENPB, VPS50, PLCG1, PI4KA, PRR14, HS3ST1, NUP210, HIPK3, CLIP1, PTGER4, C2CD5, GNAS, NLRC3, ZNF609, ITGAL, SH3TC1, GZMA, TTC39B, PFKFB3, DDX6, SLC38A10, SBNO1, FCGR2B, RPA1, ID3, PDCD4, PKM, NLRC5, DPM1, CLTB, ZC3H12D, TECPR2, KLHL3, GRK6, NAAA, MOB1B, HSPA13, CCNL1, RGS3, UBE2Q1, LYN, MEF2C, HIVEP2, MSMO1, ITGB1, HLA-DRA, PSMB8, PATL1, TESK2, TNFRSF25, PPP2R5A, GDPD5, FUBP1, RAB7A, PRKD3, FHL2, UBA52, TLR7, PHIP, DDX31, SUOX, SIDT2, LNPEP, A2M, IFNG, NOCT, NFAT5, FLII, CANX, GOT2, WDCP, SOX5, CPTP, RPL11, PTPRCAP, PITPNM1, METRNL, CREM, BCL9L, POGLUT3, SP1, ARHGAP9, HEG1, RDX, GTPBP1, OXR1, MYO1E, HELZ, CAPN3, CYTH4, SAT1, MT-CO2, RPS2, CRACR2A, FOS, SRGN, CSF3R, AUP1, DIAPH1, ANAPC7, PARP12, PTMA, GAK, JUNB, CPT1C, ADORA2B, SH3GLB2, TSR1, BCL3, CD28, LCP2, TMEM67, BANK1, UBE3A, TSPO, PGGT1B, PALB2, LRCH4, ISG15, ELFN2, PLRG1, VASP, PML, SKAP1, SLA2, ODC1, DDX39A, SYNJ1, UTP20, SLC30A6, KCTD2, PLK3, DGKZ, FADS3, BMS1, STIM2, ZNF638, ITGB7, MYO9A, RPS19, P4HB, EXOC3L2, KLHL24, PPP1R16B, AREL1, RASA2, LSM14B, RBM39, PSEN1, NCSTN, TAP1, VAV2, FNBP4, EIF3M, BIN2, SOS1, SASH3, DPH7, EIF3K, TMCC1, BCL11A, MECP2, VPS35, LTB, NUCB1, PSME1, ARHGAP31, RPL23A, COX4I1, TXNIP, IRF9, SFMBT2, SH2D2A, DMXL1, IL27RA, ADAMTS18, STK4, TTC17, TRMT2A, HIF1AN, ATG2B, CD1D, BCAP31, BRD8, ATP6V0A2, TOB1, PIK3R5, RNF167, TPR, RGS2, CCR5, ADCYAP1R1, CD22, BNIP3, RPS25, ATAD2, CAPN1, MTMR4, ARRB2, SRSF6, GRAP2, ADD1, BICRA, BRD9, KIF13A, NFKBIZ, TLR1, NEDD9, ELK3, ARID5B, PCSK7, SNRPA1, PSME2, KCTD10, NFE2L1, TPM2, PTPRJ, FBXO7, EIF3F, CLTC, DOCK8, FBH1, PIK3CA, MEFV, RHOT1, THEM6, IVNS1ABP, ARHGAP23, NDUFS5, CD40, MAP2K1, NFIL3, ATP5PD, AMFR, NELFA, KBTBD8, TRNT1, G2E3, SLC25A20, DAXX, ABT1, ITPR2, TRIB1, KLRK1, ARID5A, NUB1, CD226, MAP3K1, FOXK1, CD5, CCL5, AHNAK2, PSMA6, HIP1R, HSPB1, TRIP11, HERPUD2, KANSL2, UBL3, MAPKAPK2, ARHGAP24, BOD1L1, PARP8, PTPN13, CD84, PGK1, RFX5, AFF2, KDM6B, NKG7, RALBP1, UGT8, NBEAL2, THBS1, DENND1B, RBM15B, ZC3HAV1, C1QA, LAMP1, USP34, LGALS3BP, HMOX1, MYD88, TCF20, CALCOCO2, DLGAP4, FLI1, KIF13B, SLC46A3, SHISA3, CYTH1, MAFG, PPP3CC, SLC15A4, PIGR, TRPT1, RBM3, ATP6AP2, GLI1, IFIT5, NOL4L, HEATR5B, HERC6, MYO1G, FERMT3, SPTBN1, JAK3, CNP, NUAK2, TXK, PPP4C, EFHD2, IFI44, IRF1, AFDN, SVIL, UFD1, MFNG, LAG3, EIF3H, PRKCQ, OTUD6B, CD180, ILKAP, ASIP, BAG2, TDRD7, OAZ1, PCBP2, ARHGAP30, POLR2D, GNA15, CPT1A, LRP10, SLFN11, AZIN1, DDIT4, DOCK7, ERGIC3, RPL29, SKIC3, NDFIP2, DMPK, NUMA1, PTPN11, MRC1, ARID4A, CDKN2D, EEPD1, FAM43A, CD83, FEM1C, CXCR5, TBK1, NIN, CYBB, H1-10, FSCN1, SSBP4, SZT2, ZNF644, DUSP1, S100A11, RETREG1, GNB1, PSMB5, RORC, RNF139, NKIRAS2, PDE4B, PTPRE, RPS26, CAPN2, CLNK, ATR, UNK, SQSTM1, MBD4, DHX29, CD3E, MDN1, SYTL2, SMC6, AGL, UNC13B, PRR5, SHKBP1, CLK1, APBB1IP, MRPL57, SAMHD1, SLC12A9, CTDSP1, PSMA3, MAT2B, MAST3, FCRLA, DHX57, DDX54, CFAP276, PARVG, ECM1, FCGR3A, CIB1, MINK1, RASGRP1, CHMP4B, LAT, PPP4R3B, TBC1D10C, DNAJC7, SLK, PARP14, CRYBB1, LPCAT4, BAG6, ATP6V1G1, HLA-DOA, INPPL1, BTK, ARRB1, COX5A, NUP93, PLSCR1, RELB, ADRA2A, SERINC4, FBXO34, ARL5C, DEAF1, PBRM1, ABCA1, NISCH, ARHGEF3, NFATC2, POLQ, CLEC17A, RASGRP2, SCIMP, SATB1, RAP2B, MBD2, NDST1, UBA1, GATAD2B, ANKRD13D, ZNFX1, PLCD1, RRP8, NYNRIN, DNMT3A, JMJD1C, ZNF518A, PLEKHA1, GMPR2, SAMSN1, GNL3, GALK1, BRAF, ARRDC1, CXCL8, ADCY7, MADD, PIK3AP1, SND1, WIPF1, QRICH2, ITGA4, SLC26A2, PACS1, CD8A, CCNY, STAT2, ZFHX2, UBP1, CD2, RIF1, GTF3C3, YBX1, CD79A, LYPLA2, GOLGB1, PTPN12, RAB33A, TAGAP, HLA-DOB, TNRC18, AP4E1, SWAP70, CERK, CASP8AP2, EDF1, MTCL1, EIF1, SLC1A4, ARF4, RNPC3, ZFYVE26, TLN1, COLGALT1, EIF3G, RORA, VPS13A, EPB41, UBN2, CCL7, ATP2B1, RING1, DCAF11, MAP4, XRN1, MX2, GLG1, SEC61A1, FLT3LG, RC3H1, PPIB, AKAP9, TAX1BP1, PRKD2, PRDX6, RPS17, DNAJC5, ZNF831, CNBP, RAP1B, MSN, CD96, TMEM260, CTNNB1, GAPT, GMFG, PSMB4, XPC, BMAL1, HNRNPA3, FASLG, PAX5, SFXN3, EHBP1L1, RPL36A-HNRNPH2, B2M, EEF2, NECAP2, SMYD4, NDUFB10, CAMTA2, RPAP1, M6PR, CD27, BAMBI, FAR1, DPY19L1, HNRNPM, HSH2D, CAPZB, ZFP36, CHSY1, ERN1, SIN3A, NOC3L, PLCG2, SLC39A10, TRAFD1, UBE2L6, GRAMD1A, BTLA, PSMF1, CAB39, HK1, CHIC1, EMSY, RABEP2, ATP13A3, SGSM3, RUNX2, EXOC1, SDE2, TUT7, TPST2, ITPKB

Column: msystems.00820-20-sd001.xls-CD14_OA-Genes
Genes (1837): ZNF654, PREB, PLK3, PYCARD, BCL3, TMED3, PIK3AP1, PDS5B, FIS1, ARF6, PTPN4, PSMB3, RDH5, RPS2, EIF4B, SP100, PARVG, MFSD12, UHMK1, WDR6, SLC46A3, GRN, MYO1F, ZBTB33, ST13, ATG4C, SLC25A29, HARS2, KLHL24, ME2, BZW1, CXCR4, CD68, MCUB, RTP4, NCF2, NINJ1, ALOX5AP, MAD2L2, NUB1, WDR36, TRIM32, KHDC4, RPS19, HLA-DOA, SUSD3, GPR183, TNRC6A, ZNF518A, SDF4, ASS1, MPEG1, PCNT, ELF1, MYSM1, MPRIP, IL1RAP, FOS, CARD9, DPP8, MT-ND6, SCARF1, KDM5A, B3GNT2, WDFY4, KANSL2, CD101, SLC43A3, LAPTM5, NFKBIB, SNX17, SERPINB1, NIPBL, PSMD8, IL10RA, IFIH1, LMNA, NGLY1, SORL1, MT-CYB, HM13, R3HDM4, CRKL, PPRC1, PSMD14, RHBDD2, ZFHX3, G2E3, ATG2A, MYDGF, FANCM, POLR2D, TNF, CALD1, NR4A2, PID1, PGK1, RPS26, CDKL3, IL4R, AKT3, UTRN, CEP170, CIRBP, SERTAD1, TRIP11, VPS4B, TBX21, RIN2, SFPQ, SRPK1, CMIP, DEDD2, ALYREF, RGS19, CYP4V2, NCK1, CYTIP, TRAPPC5, AAMP, CORO1B, DARS1, GSDMD, RBM15, SUSD1, DDX3X, FOXS1, EVI2B, MICAL1, POLR1F, FKBP5, UBE3A, ATAD2, EIF4H, DENND5A, KMT2B, CLCN6, H2AJ, ZBTB41, GOLGA4, DGKZ, RNF103, IFI30, TAGAP, KLF11, CFD, PIGR, GCFC2, PINK1, CD37, TPR, SNRNP200, GSN, CREBL2, PTPRC, RIF1, PMAIP1, MLXIP, SLC61A1, EIF2B5, EMP1, TSG101, GTF2B, ERP29, LZTS2, S100A11, TET2, RETREG1, FTSJ3, AP2S1, ARHGAP21, MOB3C, HDAC5, SREBF1, NUGGC, FAM168B, CFL1, PRKAR1A, CHPF2, MCM7, CNBP, BLTP1, SH3BP5L, GAS2L1, EEF1G, STX2, AZI2, HIPK2, CD9, RABAC1, BRCA1, CD44, BCL9L, AKAP11, BRWD1, TIA1, TAPBP, ACACA, KPNB1, BRD8, TNIP1, DPP9, USP34, HECTD1, GPR108, FAM50A, BMS1, TSC22D3, ASTE1, AFF1, UTP4, ATP13A3, STK24, USP47, HSP90AA1, UHRF2, NOC3L, PAPOLG, RPL23A, GNB1, TMEM219, ILK, ALKBH1, MALT1, EPHA1, NFAM1, KLHL11, MPG, IFIT1, DDOST, MACF1, SP4, EIF3I, IRF8, SAT1, PARP9, CAD, INTS13, GATD3, ACTG1, LATS1, NELFE, ANXA3, MIGA2, DMXL2, BBS10, RPL36A-HNRNPH2, SHOC2, ADISSP, ZZEF1, FLII, CYTH1, PRDM1, PLCG1, KLHL5, FCGR1A, RILPL2, GFUS, MAP3K8, IFNGR2, AK2, FICD, CIC, DUSP5, ANXA7, HERC6, WARS1, ANXA4, SULT1C4, CCDC6, RHOA, PDCL, PECAM1, FLOT1, FAM120B, HMOX1, KIAA0040, UQCRC1, SPTLC2, GRK2, ULK2, SLC25A3, SEC23B, VAMP5, BHLHE40, GRB2, DOP1B, GXYLT1, CISD2, RBKS, SSH2, EDF1, STAT2, TRNT1, CD5, FSCN1, BPI, KCTD10, PDCD4, COQ10B, ARHGAP30, ZNF207, PLBD1, PNISR, LGALS3BP, CAPN1, ANKRD17, EHBP1L1, RPS19BP1, KANSL3, GABARAP, OGA, SKAP2, HELZ, PTMA, ETS1, TPPP3, EDC4, ATG2B, CD163, C19orf38, NCOR2, ATP6V0B, DENND3, IGSF8, ALPL, WRAP73, ZDHHC20, TUBB, HNRNPA2B1, IL17RC, NOA1, PTAFR, NR4A1, ATP5MJ, STK17A, SBNO2, PSMA5, NCOA6, LIMK2, ABCC10, CENPC, NR1H3, RIGI, NFAT5, MRPL17, CHD2, P4HB, ARG2, CD74, IPO5, LMO4, SNAP29, PITPNM1, ARHGDIB, PSMB9, PLD2, CORO1A, PPFIBP1, UNC93B1, UTP20, MYCBP2, CMTR2, TRPV2, INTS2, UBE2L3, ASIP, MDH2, TPST2, KLHL15, C5AR2, MORF4L2, FZD4, CHMP2A, ABCA3, PSD4, CST3, RIOK3, CTSS, TNFRSF21, DOCK7, DYSF, ARID4A, MED25, AQP9, ZC3H13, ANXA2, GOLGB1, SNAPC1, SLC45A3, ADGRE5, PGM1, ARL6IP5, SNX14, CBLL1, TMED8, IRF1, TMBIM1, DEPP1, ITPR2, C1QA, WIPF1, NFE2L1, PTPRCAP, DNPEP, GNL3, YTHDC1, PET100, UBTD1, RAN, IPO7, THBS1, DMXL1, GCC2, MAPDA, RNF2, SUPT16H, DAGLB, FASN, ATP6V0C, LIMK1, MAT2A, NOL9, LRPAP1, CD79B, JAG1, NECAP2, DPY19L1, LUC7L3, ATF4, ARPC3, NHLRC3, ANAPC1, CDC42BPB, EFHD2, KTN1, MAP2K3, SRGN, VPS50, C2CD3, PDLIM7, RELT, MTMR4, TMEM150B, ADRB2, GLUL, MT-CO1, FCGR3A, RNF111, RNF114, NDUFB2, AP3M1, ARID1A, S100A9, SLF2, FMR1, FCGRT, HCK, CD47, JMJD8, CNP, FNBP4, GTPBP1, UBE2Q1, YIPF4, PADI4, TMC6, CPT1A, AMBRA1, RASGRP3, PPM1D, MSR1, NBEAL2, NAPSA, MIF4GD, PHF6, TMEM147, ZNF646, IRAK2, CDKN2AIP, ZFYVE16, EMC7, RARA, ABHD3, ADH5, ZFC3H1, SMPDL3A, PGD, PSMB4, DEAF1, SMC1A, FRYL, RCC2, GTF3C4, AZIN1, UBALD2, USF3, PSMA6, AKAP9, CDKN2D, RAB10, ARHGAP9, PTK2B, MEPCE, FBXL5, PIK3R1, TRIP10, TNPO1, NT5DC2, PIK3R5, RETN, PHC2, CREB3L2, MMP19, TRIM65, MAPK1IP1L, CIITA, SNX9, SLC25A33, WDR77, CHD6, SH3GLB1, SDE2, NAA15, MTOR, MPV17L2, NIBAN3, CCT8, ERN1, EPG5, TNRC6B, HS3ST1, CRBN, TXN, SPRYD3, ERBIN, SNAI1, SMAD6, NFKBIZ, SUN2, MT-ND4L, ERP44, EIF4EBP2, RIPK2, HERPUD1, FHOD1, POU2AF1, RBBP5, NECAP1, MYO9A, CAPN7, IL1RN, PAN3, ACKR3, RSU1, BDP1, NF1, NCK2, CCNL2, LAPTM4A, VMP1, RNF19B, MAFG, ATAD2B, CKAP5, FPGT, TGIF2-RAB5IF, RRBP1, PHIP, KMT2C, UBE2L6, GAK, TGFBI, ATP5PO, VPS39, NDUFB9, CALR, FCRL5, TRANK1, UBA1, ARGLU1, LY86, GALK1, SGK1, CDKN1A, AURKAIP1, RNF217, TNFRSF1A, RAE1, CAP1, LYZ, RAF1, GET3, IER3, HOOK3, RHOB, ENG, EGR3, USP9X, BRIX1, COXFA4L3, AUP1, S1PR4, RFX1, CENPB, DYNLT1, CHMP4B, PRKAB1, ATP6AP2, KYNU, TUT4, LYN, VCAN, C5AR1, PCF11, ICAM3, SLC12A9, KMT2E, TIAM1, ERCC4, SELL, SLC13A5, FOXRED2, GGA1, CCDC71, MS4A1, RAP2B, IRF2BPL, ARSA, TNFAIP3, TRIM38, PSMB10, ATP5MC2, SIRPB2, SZT2, PHF1, PIN1, VIRMA, DNAJB6, SMCHD1, PSTPIP2, HBEGF, MID1IP1, RNASEL, NGRN, TCIRG1, PLXNC1, BIN1, SHFL, ANGEL2, MAN1A1, CCDC88C, RABGAP1, BIRC3, CALM2, RAB32, PACSIN2, TPM4, CD79A, TYROBP, TSKS, RFX5, KLHL21, ITPR1, ZFP36, PLEK, NHLRC2, TMED1, ZNF652, TARS2, RBM14, FRMD8, CD2BP2, SNX3, REC8, SBDS, CLCF1, ODC1, SMG1, CNN2, WAC, RTN3, COPA, PRP4K, KPNA4, SDHB, CELF1, ADIPOR1, ALKBH7, TLE1, TNFRSF1B, VPS13D, LNPEP, SERF2, RIC1, P2RY13, C1orf122, ANKRD52, RANBP10, APOBEC3F, FCRL3, EP400, GRINA, TREM1, LAMTOR2, FAM20A, FAU, ATF3, MAP7D1, CLK2, PLAU, CCR1, CEMIP2, POR, SLC25A20, MGST1, HNRNPM, MOB1B, TUBA4A, LRRC8C, FCMR, ATP6AP1, PML, UBR4, VIM, RSPRY1, ACLY, BRD2, EP300, CHD7, NCKAP1L, JADE1, SOCS4, DIS3, IFI44L, LPCAT1, GBP5, CAPN2, CEP295, IL21R, DENND11, GADD45A, ACOD1, PRR13, DDX6, TUT7, CLDN15, LARP4B, DNAJC3, WASHC4, ATP1B3, RBM45, PRPF8, H2AZ1, RNASE4, SQSTM1, SH3GL1, ZNF281, TSC22D4, THG1L, PLAC8, BCL2A1, DICER1, CPEB4, RNF13, PRDX6, WDR1, ADI1, IFNGR1, NCKAP5L, B2M, DAXX, ARL4C, MAPKAPK3, PTTG1IP, EMP3, GLRX, DNAJC7, ELMO2, TFCP2, UBE2B, IGF2R, SRI, ADNP, TRPT1, ZNF786, APPL2, RGS1, NKRF, TARS1, PPIP5K2, RAB1B, FKBP11, EIF1, SLC15A3, LRCH4, APMAP, TPM3, ETV3, PRPF40B, IL16, ZNF592, OST4, TASOR2, TRIOBP, INPP5F, DUSP2, ADAM15, FLOT2, ZNF333, ZKSCAN8, GSK3B, CHML, SH3BP2, NSD3, NOTCH1, PTGS2, MT-ND1, BTAF1, RRAS, RASGEF1B, GPS2, PLD3, ADAR, CASP8, TOB1, SDF2L1, EMD, SERPINB8, EML2, SMC4, EIF2AK2, ZNF609, CRK, PEF1, PITPNM2, EEF2, ZNF638, FCHO2, ITSN1, NFKB2, EMB, INPPL1, PAQR8, HSPA5, CAVIN3, UGCG, NBEAL1, MS4A8, EDRF1, PLBD2, MAPK12, MSL2, ATG16L2, MRC1, NHSL2, TGFB1, NAPRT, TMX1, HIPK3, RNF6, TSPAN17, DENND4B, BIRC6, KIRREL1, IFIT5, METTL14, CALU, PSMA3, SLF1, ZNF292, TRA2B, CREG1, MMP25, PLEKHG6, C6orf120, PKN1, PTP4A1, ETS2, MRTFA, LCP2, INO80D, MGA, MAP3K3, PDXK, HERC5, VPS18, PYGL, BIN2, ICAM1, IL27RA, TSPO, ADAM9, HDGF, PIK3CD, OAT, FAM53B, ATG3, PSMF1, PDIA5, ST3GAL4, SLCO4A1, RPL18, LBR, UPF2, BTG1, CASP8AP2, S100A4, HEBP1, VPS26C, ITM2B, ARRDC1, DRAM1, M6PR, ITGA9, TOP2A, BAZ2B, YLPM1, WBP2, EIF5A, ISG20, CFP, FBXL3, FYB1, AP1S1, NPTN, LAMP1, TNKS, SEMA7A, LASP1, WDR81, ARPC1B, EEA1, ARF4, SERINC5, PAPSS1, RNF150, ZCWPW1, SDCBP, JOSD1, PRRC2C, C1R, ARID5B, FNIP2, ZBTB38, THOC5, CSNK1G1, NDUFS2, PPP1R9B, HCLS1, CSRNP1, HK2, MILR1, NOP53, CUEDC1, GPATCH4, PDIA6, LMNB1, APAF1, TPI1, RC3H1, TXNDC17, SPRY1, SCYL3, SMAD5, FBH1, TRADD, ERCC6, RSF1, FGR, DOK1, CARF, TREX1, VDAC2, NOTCH2, PRMT2IP, IL10, LYL1, SLC4A7, SPTBN1, ZFP36L1, CUL4A, PTCD3, SIRT1, CYBA, JUNB, HUWE1, BACH1, HSPB1, MBD4, MAP4K1, STXBP2, CSK, PSENEN, ZFYVE26, SERPINA1, MIDN, RPL8, EIF3G, DBI, PICALM, IFI35, LTF, RPL29, ATP5PD, PRKDC, MARK4, HSPA13, MBD2, KIF1C, TBC1D10B, CUL2, IMPG2, MIOS, ARFRP1, KLF3, KDM6B, BLOC1S4, SARAF, SH2B3, BAX, ADORA3, MAT2B, ZC3HAV1, RBCK1, RBMS1, PLAGL2, LAMTOR1, FAM32A, CD19, NKTR, JUN, TAF5, TOMM70, DCST2, MAU2, ATP6V1G1, TNFAIP6, TMCC1, TOMM22, MPND, AARS1, SLC30A1, VPS37B, TFE3, DYNC1H1, PCMT1, STAU1, NFIL3, PLEKHO2, LPIN2, LITAF, CHI3L1, ITPR3, LRIG2, CPAP, BTG2, RPL10, NUCB2, TBC1D14, FCRL1, SYNE1, HNRNPAB, RPS3, FOSB, PALS1, NUP214, ARPC5, DCAF7, RPS27A, USP54, INF2, HERC1, CDC42, TMEM184C, CDK2AP2, G6PD, SH3BP4, GIGYF1, CTSB, PSMA1, CCPG1, ZC3H12A, RPL28, PSMB8, TPM2, CREM, XPO5, PTPN6, KLF10, ZBTB22, DCP2, MCL1, AFG2B, ELK4, STK40, SH3BGRL, HYPK, IFI44, UPF1, TNPO2, AGPAT2, GRIPAP1, APRT, EZH1, HEATR5B, IL23A, ATP6V1F, F13A1, CARHSP1, PSTPIP1, CLK4, PRRC2B, XAF1, RGS2, PLAUR, ARL5B, DNAJA2, CX3CR1, YWHAG, METAP1, CHST11, SLC16A3, TDG, DDA1, ZKSCAN7, TEF, ANXA1, HGF, GYS1, PPP1R3D, PREX1, PPP4C, TSC1, ASH1L, CERS2, CSGALNACT2, MBNL2, RPL22, KLF4, VASP, CLEC4D, USF2, SPI1, C2CD5, LARS2, LCP1, SPOCK2, MYL6, GDI1, CCDC137, CTDSP1, LAP3, NUFIP2, RBM3, PIM1, SCPEP1, DDX42, PRR14L, STAT1, NOL11, TIPARP, TNS2, APC, RAMP2, RP9, AGTRAP, TM9SF2, EMSY, TMEM59, S100A8, RPS21, GNB2, SSR1, BCAR1, AGO4, SHPRH, KIAA0586, MED28, MGST3, UCP2, TOR1AIP2, CLEC4A, SDF2, ABCA5, FMNL1, IRF7, MAP4K4, MFSD1, DDX39A, ATF7IP, TMEM120A, KRCC1, ATM, CCNT2, ZFAND5, SLC38A10, RSRP1, RAB33B, EGLN2, UBE4A, EMILIN2, AP4E1, METTL16, MASP2, SESTD1, PLSCR1, ABCA6, PLAGL1, PSMD6, TP53, EXOC8, RSAD2, ARL6IP1, LRRC58, SUPT4H1, SUPT6H, GOLGA3, CAPZB, CDH23, LGALS1, IDO1, ANO10, TALDO1, PHC3, CCRL2, SMARCA5, ASXL2, PPP1R15B, PLEKHF2, SDHC, GLI1, CNOT6, HNMT, TXLNA, LRRC25, TP53RK, CREB1, RAB20, TMEM50A, ARRDC3, LACTB, SLC39A1, RPIA, MAPK3, HNRNPK, DAPP1, CDC23, PSMB1, PTX3, IDH1, MAP3K7, PLIN3, STXBP3, KMT5B, RNF139, ABR, CDK12, ADGRG5, KMT2D, MCFD2, KDM3B, PDIA3, FERMT3, JAML, SERPINE1, EPC1, PSMA4, NLRP1, MRPL52, CTSC, UBXN1, MT-ATP6, JMJD1C, YBX1, SSR2, ELL2, TOMM20, RETREG2, CD81, CXCL1, LTA4H, ITPRIPL2, IFIT3, DHX16, ESCO1, PTPRA, CLEC5A, ICE1, KDM5B, SLC26A6, NPC2, HNRNPDL, RACK1, TCAF1, DPH2, TLE5, ARMC1, NUP50, IFIT2, CDC27, CSF2RB, RBM5, PALM, EIF4A1, STX7, ID3, CRELD2, OAZ1, HERC2, ZBTB11, MAFF, FGD3, PCGF2, MYO1G, MED12, ASXL1, SNRPB, IDH2, GPCPD1, ATP2B1, RELB, CXCL10, UBN2, OS9, PTPN1, COX5A, RPRD2, FTH1, PAGR1, SMG5, KIAA2013, DUSP1, SERTAD3, GPSM3, CD274, NCF4, RBM25, SLC2A3, MAPKAPK2, LRP10, MT-ATP8, ARPC2, VPS13C, MAPK6, GLUD1, DIP2B, PSME1, SLC3A2, MAP3K2, MARF1, UBE2J1, CAPG, SMG7, PCDHGC3, MLF2, CNDP2, CLK1, ARAP1, STEAP4, FEM1B, TLR6, RABGAP1L, SKIL, UBA7, SEC23IP, TKT, NHERF1, RPS5, SAMSN1, RPSA, CSTF1, ISG15, CNPY3, SLC46A2, RIN3, DNMT1, USPL1, CRYL1, RALGPS2, NRDE2, LTN1, DLEC1, GM2A, DHX58, AGPAT3, RNF167, FOSL2, ITGB2, DYNC1I2, CLTC, HTR1B, PDP1, SDS, PLCL2, ORC2, SNX2, RXFP2, ARRB2, METRNL, THBD, DENND2D, HSH2D, CD22, OGT, PTGR1, LDLR, TBC1D2, LTBR, CD1D, CYBB, DDIT4, RING1, NMI, MYL12B, SLC1A4, CALHM2, AREG, OSTF1, CEP250, RAB11A, ARRB1, MTNAP1, TRIM11, AP2A1, PSMB7, POLR3A, BOD1L1, KSR1, MPP1, RPS6KA1, FYN, PARP1, SLC2A6, PARK7, ZNF644, ARID5A, PTPN12, EIF3M, TP53BP1, LRG1, HPCAL1, EXOG, FDFT1, TCF20, MVP, RECQL, TBC1D8, DCBLD2, MX1, TENT5A, MXD1, SEC16A, HEATR5A, SF3B2, MAN1C1, SEMA4D, SPG11, PPM1A, DOCK8, SLC25A28, HDAC1, DDX39B, BATF2, CTNNBL1, RGL2, UXT, CLTB, AMFR, RAC1, HSPH1, CLEC3B, ETNK1, EIF4EBP1, ZGPAT, SMAD3, LYST, CTSH, TPMT, GRK6, EGR2, LAT2, GADD45G, TAF10, OTUD4, C21orf91, NAGA, PSAP, ARHGDIA, VAV1, CYRIA, PDE4B, TRABD, CD83, ECE1, ILKAP, ADAP1, SLC37A2, ATR, HLA-DOB, HPS3, MT-CO3, RAI1, SIPA1, LIPA, VTI1B, DYNC1LI1, CLTA, SETD5, PRDM2, PIK3CG, SUGP2, DPYD, ZSCAN20, FCER1G, AIF1, FGD2, HIF1A, ZNF574, ABCA7, TTC4, LRBA, ECPAS, GAB2, TRIB2, KLHL3, NDUFB7, SENP6, CSF3R, CXCL8, MKNK2, RAB5C, BCL2L15, RPS11, AP5B1, ZNF148, ZBED6, ARF1, MDN1, TAGLN2, NOL7, PRDX5, EIF3H, ATXN7L3, PEX6, KHNYN, AHNAK, GLE1, S100A12, H1-0, IL6R, AKAP13, MYH9, ATRX, CSF1, ALMS1, GMFG, GTF3C3, NFE2, PIKFYVE, PSMD12, MT-ND5, BAG6, ZBTB1, MCRIP1, NEB, GABARAPL2, FN1, KLHL33, DNM2, SETD1B, NDRG1, GAPDH, ATL3, HMG20B, TAP1, RGS14, CREBBP, ASRGL1, APBB1IP, HDAC2, SRSF3, WDR48, SPCS3, NADK, RAP1A, SARNP, HMOX2, RAB7A, TLR10, POLH, CDYL, HLA-DRA, OTUD3, AKR1A1, MBD5, ACOT8, FCHO1, GSTM3, COTL1, LAMP2, SLC16A6, SMU1, MCF2L, TSPAN31, EGR1, FEM1C, EPN1, ZNFX1, HGS, GPATCH2, SELENOK, ATP5F1B, HNRNPD, IFI6, RPL11, ZNF710, LRRFIP1, TIMP2, FAM117A, ANTXR2, WDFY3, DTX3, PNPT1, HSP90B1, MPC1, RPS17, DNMBP, CLIC1, ZSCAN29, HSF4, CORO1C, CERK, MT-CO2, IL1B, NOL6, CMYA5, FBXO31, FCN1, C1QB, GIGYF2, NIBAN2, STIM1, ERCC1, LRRK2, NAIP, MTDH, ACSL4, MICU1, CUL4B, ATP5F1A, TBXAS1, SUB1, AKIRIN2, TXNDC11, BLVRB, PRCP, SRP19, HPS6, COX8A, TLR4, COX4I1, TOB2, VAC14, CASP7, TASL, RMND5A, CYRIB, ZNF106, PPP4R3B, CTCF, VPS13A, F5, RAD23A, EIF4E, BCAP31, EPS15, CD14, KANK2, PPP4R2, ACTR5, RPS10, PPP6R1, S100A10, ACTB, IP6K1, SLC1A5, RPS25, SSR4, MT-ND4, PKM, WIPI2, NEDD9, SCP2, COPE, IL10RB, CYFIP2, SSBP4, HAAO, ITM2C, TARBP1, DAZAP2, TLR2, CRLF3, TMEM88, SNRPA1, NEK6, BRPF3, LGALS3, STON2, PNRC1, NME1-NME2, RBM39, MTMR3, XRN1, RPL18A, CTSF, TNRC18, YWHAZ, STARD3NL, ASAH1, SNRPB2, SYNJ1, CCDC9, PRKCD, ALDH4A1, H1-10, CD53, EIF3K, MANF, SOAT1, ABLIM1, PGK2, CNTRL, NAMPT, KCTD12, CFAP276, ATXN2, H1-3, CD164, FAR1, APOBR, N4BP2L1, HK3, EIF3E, PPT1, PPIB, CLIP2, SYAP1, PSMA7, DAZAP1, ZNF687, HNRNPA0, U2AF1, PSME2, SIGLEC1, UBXN4, CCNL1, NOL8, CIB1, ITGA5, SLC38A2, QSER1, NAV1, RASAL2, TRIB1, SP1, FNBP1, UBR5, CBL, SMC6, PARP12, NFKBIA, OSBPL11, PNN, RABEP1, CTR9, GNAI2, NUAK2, TIMP1, STX11, TPCN2, APH1A, COX6B1, PFKFB3, RAP1B, NDEL1, URB1, MT-ND3, TMBIM6, KCMF1, NCSTN, PSMC3, COX5B, ZYX, ARL4A, VSIR, ZBTB18, ANAPC7, RALY, DUSP6, PARP14, MYD88, TCN1, CDKN1B, USP4, RBM17, ARHGEF1, PTPRE, R3HCC1L, DDI2, MOV10, EHD1, TOR1AIP1, PHF8, PSMB2, PDK4, ST3GAL2, RAB14, DDX5, MEFV, CHSY1, HTT, ALDH1A1, GABBR2, PBRM1, BPTF, XRN2, RPL32, MX2, UBA52, YRDC, GK5, RPS27L, CARD6, MT-ND2, SUGT1
